Gene lists read by software from the paper's tables and supplementary files (Rummagene). Names were converted to human gene symbols, whatever the organism studied; row order is not kept.

Genes (15): BPHL, CTNS, KRTAP10-6, MED15, NF1, NOL4, PCDHGB4, PER2, PLXNA3, RPL7A, SLC12A2, SLC4A5, TBC1D3, TCF25, ZCWPW1
Column: vdaf067_suppl_supplementary_tables.xlsx-S2_-_CM1_-_Mutect2-Supplementary_Table_2_Final_Callset_of_CM1_-_Mutect2

Genes (8): DOCK3, MED15, NBPF1, NF1, PEDS1, PTGER2, SLC4A4, XCL2
Column: vdaf067_suppl_supplementary_tables.xlsx-S3_-_CM2_-_Mutect2-Supplementary_Table_3_Final_Callset_of_CM2_-_Mutect2

Genes (15): BEND7, BTD, CDK1, CTNS, HLA-DQA1, IQSEC2, LORICRIN, LRCH2, NBPF1, PCDH8, RRBP1, SSX1, TBC1D3, TREM2, ZW10
Column: vdaf067_suppl_supplementary_tables.xlsx-S4_-_CM3_-_Mutect2-Supplementary_Table_4_Final_Callset_of_CM3_-_Mutect2

Genes (12): CYB561D1, FLOT1, HEG1, KCNMB1, NMD3, PCSK5, PGLYRP3, PIR, PSAT1, PSMB10, SLC38A11, TRPM2
Column: vdaf067_suppl_supplementary_tables.xlsx-S5_-_SM1_-_Mutect2-Supplementary_Table_5_Final_Callset_of_SM1_-_Mutect2

Paper: PMC12081948
